Paper: PMC8458852
Source: Rummagene, which extracts columns of genes from supplementary tables. Genes are given as human symbols even where the study used another organism, and not in the table's order.

Column: fimmu-12-735125.nxml--Characteristics
Caption: HLA-DR+CD38− and HLA-DR+CD38dim showed no correlations to storm of cytokines and soluble checkpoint molecules (**Table 2**)  Correlations between CD38hiHLA-DR+ percentage and soluble immune checkpoints, cytokines, chemokines, and growth factors in patients infected with SARS-CoV2Cytokines, chemokines, and growth factorsHGFIL-18IL-1RAMCP-1RANTESIL-10SCFIL-8IL-21IL-1alphaIFN-gammaIL-4SDF-1alphaIL-22IL-6GRO-alphaBDNFSoluble immune checkpointsTIM-3CD27LAG-3IDOBTLACD152CD137PD-1CD80CD28
Genes (18): BDNF, BTLA, CCL2, CCL5, CD27, CD28, CD80, CTLA4, HGF, IDO1, IFNG, IL10, IL18, IL22, IL4, IL6, KITLG, TNFRSF9
